Paper: PMC10139970
Source: Rummagene, which extracts columns of genes from supplementary tables. Genes are given as human symbols even where the study used another organism, and not in the table's order.

Column: mmc2.xlsx-Table_S2-Table_S2_Lists_of_differentially_expressed_Proteins_Related_to_Figure_5
Caption: alteration of the expression of metabolic pathways-related proteins in lEVs. All DEPs are listed (**Table S2**)  Table S2. Lists of differentially expressed Proteins, related to Figure 5
Genes (50): RPS7, RPL13, RPL7, RPL4, RPS27, GPNMB, RPL28, RPLP0, RPS3A, RPS15, RPL18, RPS6, RPS8, EEA1, RPS28, RPS11, RPSA, RPL27A, RPS24, RPS21, CLTC, RPL22, RPL6, ID1, RPS3, RPS5, BTF3L4, RPS4X, CLTA, RPL3, RPL12, RPS26, DNAJC10, RPS13, RPS27L, CLTB, RPS9, RPS2, RPL18A, RPL23, RPL17, RPS17, LRRC59, RPS12, RPL9, TPP2, RPL30, RPLP2, RPL36AL, RPL5

Column: mmc2.xlsx-Table_S2-Unnamed_4
Caption: alteration of the expression of metabolic pathways-related proteins in lEVs. All DEPs are listed (**Table S2**)  Table S2. Lists of differentially expressed Proteins, related to Figure 5
Genes (23): GCN1, QDPR, UQCRC1, SDHB, HBB, CPNE2, COQ9, SSB, PMM2, HADHB, ACADVL, CHID1, CSNK2A1, MRPS7, PPP6R2, TUFM, HADHA, TXNDC17, ID1, LRRC59, HBD, ATP2A2, DCD

Column: mmc2.xlsx-Table_S2-Unnamed_8
Caption: alteration of the expression of metabolic pathways-related proteins in lEVs. All DEPs are listed (**Table S2**)  Table S2. Lists of differentially expressed Proteins, related to Figure 5
Genes (14): P3H3, ANXA3, CYCS, DNAJC13, ECE1, ATP11A, PPIC, ID1, GOLM2, BPNT2, YARS2, POFUT1, P4HTM, CKAP4

Column: mmc2.xlsx-Table_S2-Unnamed_12
Caption: alteration of the expression of metabolic pathways-related proteins in lEVs. All DEPs are listed (**Table S2**)  Table S2. Lists of differentially expressed Proteins, related to Figure 5
Genes (16): CTSG, ATPAF2, ID1, FRK, AFDN, SHTN1, UQCRC1, NUP37, NDUFS3, SPCS3, H6PD, POFUT1, ACADVL, NDUFA9, UCHL3, GCSH
